Gene lists read by software from the paper's tables and supplementary files (Rummagene). Names were converted to human gene symbols, whatever the organism studied; row order is not kept.

Genes (5): ACTB, GTF2H2, INAFM1, KLHL5, MRPL23
Column: Table1.DOCX-1-gene
Caption: Click here for additional data file

Paper: PMC9936241
